Paper: PMC11839389
Source: Rummagene, which extracts columns of genes from supplementary tables. Genes are given as human symbols even where the study used another organism, and not in the table's order.

Column: PUL2-15-e70058-s003.xlsx-FLF_TBX4_mergeRNAseqChIPseq-symbol
Genes (2150): AACS AASDHPPT ABCA1 ABCA7 ABCA8 ABCC1 ABCC4 ABCC5 ABCE1 ABHD10 ABHD12 ABHD2 ABHD4 ABHD5 ABHD6 ABI2 ABI3BP ABL2 ABLIM1 ABT1 ABTB2 ACAA2 ACACA ACAP2 ACBD3 ACIN1 ACOT2 ACOT7 ACOX3 ACSL3 ACSL4 ACSL5 ACTA2 ACTG2 ACTN2 ACTR3 ACVR1 ACVR1C ADAM12 ADAM19 ADAM9 ADAMTS1 ADAMTS14 ADAMTS15 ADAMTS19 ADAMTS2 ADAMTS3 ADAMTS7 ADAMTSL1 ADARB1 ADAT2 ADCK5 ADCY3 ADCY5 ADD1 ADGRA3 ADGRG6 ADGRL2 ADI1 ADISSP ADK ADRB2 AFAP1 AFAP1L1 AFF3 AGA AGTR1 AHDC1 AHI1 AHNAK AK4 AK5 AKAP6 AKR1B1 AKR1C3 AKT3 ALCAM ALDH1L2 ALDOA ALG10B ALPK3 AMD1 AMMECR1L AMOT AMPH ANAPC7 ANGPT1 ANK1 ANK2 ANK3 ANKIB1 ANKMY2 ANKRD11 ANKRD28 ANKRD33B ANKRD44 ANKRD46 ANO10 ANP32A ANTXR1 ANTXR2 ANXA1 ANXA5 ANXA7 AP1M1 AP1S1 AP2A2 AP2B1 AP3B1 AP3S1 APBB2 APIP APOE APOLD1 APPBP2 ARAP2 ARF3 ARF4 ARF6 ARFGAP3 ARFGEF1 ARFGEF2 ARFIP1 ARHGAP10 ARHGAP11A ARHGAP12 ARHGAP18 ARHGAP21 ARHGAP29 ARHGEF10L ARHGEF11 ARHGEF2 ARID1A ARID2 ARL15 ARMCX1 ARMCX2 ARMCX3 ARNT2 ARPC3 ARPP19 ARRB1 ARSB ARSD ARSJ ASAP3 ASB1 ASB2 ASPH ASPM ASS1 ASXL2 ATAD2 ATAD2B ATF4 ATF7 ATG13 ATL3 ATOH8 ATP10A ATP2C1 ATP6V1B2 ATP6V1C1 ATP6V1D ATP6V1H ATP7A ATP7B ATP8A1 ATP9A ATPAF1 ATXN1 ATXN10 ATXN2 AUH AURKAIP1 AVL9 AVPI1 B2M B3GALNT2 B4GALNT3 B4GALT4 B4GALT5 B9D1 BAZ1A BAZ2A BBLN BBOF1 BBS10 BBX BCAP29 BCAT1 BCL2L13 BCL7B BDH1 BDKRB2 BDNF BEND6 BEST1 BHLHE40 BHMT2 BICD1 BICD2 BICRA BIN1 BLTP3A BMAL1 BMF BMP7 BMPER BNC2 BNIP3L BOD1 BOD1L1 BPGM BPNT2 BRCA1 BRD10 BRD2 BRD3 BRD4 BRD8 BRINP2 BRINP3 BTAF1 BTBD10 BTBD7 C12orf75 C1D C1orf216 C1orf52 C3 C5orf22 C5orf24 CA12 CABIN1 CACNA1A CACNA2D1 CADM1 CALCRL CALD1 CALM2 CAMK1G CAMK2A CAMK2D CAMLG CAMSAP2 CAND1 CANX CAP2 CAPG CAPN5 CAPNS1 CAPRIN2 CAPZA1 CARD10 CARD11 CARD19 CARHSP1 CARM1 CARMIL1 CARNMT1 CARS1 CASS4 CAV1 CAV2 CC2D2A CCDC102B CCDC117 CCDC124 CCDC149 CCDC69 CCDC82 CCDC85B CCDC90B CCDC91 CCK CCM2 CCNA2 CCNB1 CCNB2 CCNG1 CCNG2 CCNH CCNJL CCNT1 CCP110 CCSER2 CCT4 CD164 CD274 CD276 CD2AP CD2BP2 CD44 CD46 CD82 CD96 CD99L2 CDC14A CDC14B CDC16 CDC25C CDC37L1 CDC42EP2 CDC42EP3 CDC42EP4 CDC45 CDC50A CDH12 CDH18 CDH6 CDHR3 CDIP1 CDK14 CDK15 CDK17 CDK5RAP2 CDK6 CDK7 CDK8 CDKN2C CDKN3 CDR2 CDS2 CELF1 CELSR2 CEMIP2 CENPA CENPE CENPF CENPO CENPU CEP128 CEP164 CEP192 CEP290 CEP41 CEP85 CEP97 CFAP300 CFD CFDP1 CFLAR CHD6 CHD9 CHIC2 CHL1 CHMP2A CHST11 CHST12 CIITA CIP2A CKAP2L CKAP4 CKM CLEC16A CLGN CLINT1 CLIP4 CLMP CLSPN CLSTN3 CLTC CMIP CMKLR2 CMTM4 CMTM7 CNKSR3 CNN1 CNNM1 CNOT4 CNST CNTNAP1 CNTRL COA7 COBLL1 COG3 COG5 COG6 COG7 COL11A1 COL13A1 COL14A1 COL15A1 COL16A1 COL18A1 COL1A1 COL1A2 COL4A2 COL4A5 COL4A6 COL5A1 COL5A2 COLEC12 COMMD2 COPA COPG1 COPS2 COPZ1 COX15 COX5B CPD CPE CPED1 CPM CPNE2 CPNE3 CPNE7 CPT1A CPT1C CPT2 CREB3L2 CREB5 CREBL2 CREBZF CRIM1 CRISPLD2 CRLF3 CRTC3 CSDC2 CSDE1 CSNK1G1 CSRNP2 CSRNP3 CSTF3 CTCF CTDP1 CTDSPL CTDSPL2 CTH CTHRC1 CTPS1 CTSB CTSC CTSO CTTNBP2NL CUL2 CUX1 CXCL12 CYB561 CYB561D1 CYB5B CYFIP2 CYLD CYP27A1 CYRIB CYSTM1 CYTH2 D2HGDH DAAM1 DAAM2 DAB1 DAB2 DACH1 DACT1 DACT3 DAGLA DAGLB DAP DAP3 DAPK1 DBF4 DCAF12 DCAF13 DCBLD1 DCBLD2 DCHS1 DCPH1 DCTD DCTN4 DCUN1D4 DDAH1 DDB2 DDR2 DDX10 DDX18 DDX50 DDX6 DDX60L DEF6 DENND2A DENND3 DENND4A DENND5A DENR DERL1 DGKA DGKG DGKI DGLUCY DHPS DHRS4 DHX29 DHX34 DHX40 DIAPH3 DICER1 DIPK1A DIPK2A DIRAS3 DIS3L2 DIXDC1 DKK2 DKK3 DLAT DLG1 DLG5 DLGAP5 DMAC2 DMD DMTF1 DNAAF5 DNAAF9 DNAJB1 DNAJB14 DNAJC1 DNAJC10 DNAJC13 DNAJC3 DNAL1 DNM1L DNM2 DNMT1 DNPEP DOCK10 DOCK11 DOCK2 DOCK5 DOCK6 DOCK7 DOCK9 DOK4 DOT1L DPY19L4 DPYD DPYSL3 DPYSL4 DR1 DRAM1 DRAXIN DSE DSEL DTL DTYMK DUS1L DUSP10 DUSP3 DUSP5 DUT DYM DYNC1I1 DYNC1I2 DYNC2I2 E2F5 EARS2 ECPAS ECT2 EDA2R EDEM3 EDIL3 EDNRA EDNRB EDRF1 EEA1 EFHC2 EFNA5 EFNB1 EGFR EHD2 EIF1 EIF2AK4 EIF2B3 EIF2S2 EIF2S3 EIF3D EIF3E EIF3H EIF4E2 EIF4G1 EIF5B ELK3 ELL2 ELN ELOVL5 EML1 ENDOG ENPP1 ENSA EOGT EP300 EPAS1 EPB41L2 EPG5 EPHA3 EPHA7 EPHB4 EPM2A EPRS1 EPS15 EPS15L1 EPS8 EPS8L2 ERAP1 ERBIN ERC1 ERGIC1 ERH ERLIN2 ESM1 ESYT2 ETF1 ETFDH ETS1 ETV5 ETV6 EVI5 EWSR1 EXO1 EXOC3 EXOC5 EXOC6 EXOSC10 EYA4 FAF2 FAM107B FAM110A FAM111B FAM114A1 FAM117B FAM120A FAM162A FAM168B FAM177A1 FAM20C FAM222B FAM234A FAM241A FAM3C FANCD2 FANCI FAP FARP2 FAT3 FBLN1 FBLN2 FBLN5 FBN1 FBXL17 FBXO22 FBXO5 FBXO9 FBXW8 FDFT1 FECH FEM1C FERMT1 FERMT2 FGD1 FGD4 FGF2 FGF5 FGFR1 FGL2 FHIP2A FHL1 FHL2 FHOD1 FIBIN FICD FIGN FILIP1 FILIP1L FKBP2 FKTN FLI1 FLNB FLRT2 FMN1 FMNL2 FNBP1 FNBP1L FNBP4 FNDC3A FNDC3B FOCAD FOSL2 FOXJ3 FOXK1 FOXN3 FOXP1 FOXP2 FREM1 FRMD5 FRMD8 FRRS1 FST FURIN FYCO1 G0S2 G3BP1 GAB1 GABRB1 GADD45GIP1 GALNT11 GALNT15 GALNT7 GAP43 GAPDH GAS2L3 GAS7 GBA1 GBE1 GBF1 GCC2 GCLM GCNT1 GDF10 GDI2 GEMIN8 GFPT1 GFRA1 GINS1 GJA1 GK5 GLCCI1 GLCE GLG1 GLI3 GMNC GNA11 GNA12 GNA13 GNAI3 GNAQ GNB4 GNG11 GNG12 GNG2 GNL1 GNPNAT1 GOLGA3 GOLGA4 GOLM1 GOLM2 GOPC GORASP2 GOSR2 GPATCH2 GPBP1 GPM6B GPR155 GPR176 GPSM1 GPT2 GRB2 GREM2 GRK3 GRN GRPEL2 GSDME GSE1 GSK3B GSKIP GSN GSTA4 GSTCD GTF2A1 GTF2F2 GTF2IRD1 GTF3C5 GUCY1A1 GYG2 GYPC GYS1 H3-3B HAAO HACL1 HAPSTR1 HAX1 HBP1 HCN4 HDAC1 HDAC5 HDHD2 HDLBP HDX HEATR5B HECW1 HECW2 HEG1 HELLS HEPH HERC1 HERC6 HERPUD1 HES4 HEXB HFE HGF HIF1A HIF3A HIKESHI HIP1 HIP1R HIPK2 HIPK3 HIVEP1 HIVEP3 HJURP HK2 HMBOX1 HMCN1 HMGN2 HMOX1 HNRNPA3 HNRNPD HNRNPL HNRNPM HNRNPUL1 HP1BP3 HPCAL1 HS1BP3 HS2ST1 HSD17B4 HSPA14 HSPA8 HSPB8 HSPG2 HTT HYCC2 IBA57 IBTK ID3 ID4 IDE IDH2 IFIH1 IFNAR2 IFRD1 IFT172 IFT38 IFT54 IFT81 IFT88 IGDCC3 IGF1R IGF2BP2 IGF2BP3 IGF2R IGFBP3 IGFBP6 IGSF3 IKBKE IKZF2 IL13RA2 IL15 IL1R1 IL1RAP IL20RB IL31RA IL6R ILRUN IMMT IMPA2 INHBA INIP INKA2 INPP5B INPP5D INPP5F INSIG1 INSR IP6K2 IPO5 IPO7 IPO8 IQCK IRAK2 IREB2 ISOC2 ITFG1 ITFG2 ITGA1 ITGA4 ITGB1 ITPR2 ITSN1 ITSN2 IVNS1ABP JADE2 JAM3 JAZF1 JCAD JDP2 JUP KATNIP KAZN KCNAB2 KCNF1 KCNG1 KCNIP3 KCNMA1 KCTD18 KCTD2 KCTD3 KCTD7 KDM1B KDM3B KDM4C KDM5A KDM5B KDM7A KHDRBS1 KIAA0232 KIAA0319L KIAA0513 KIAA0586 KIAA1549 KIAA1549L KIF13A KIF15 KIF17 KIF18B KIF20B KIF26B KIF3B KIF4A KIF5C KIRREL3 KLHL11 KLHL2 KLHL20 KLHL22 KLHL24 KLHL25 KLHL29 KLHL5 KMT2C KNL1 KPNA6 KRCC1 KREMEN1 KRTAP2-3 KSR1 KYNU L1CAM LAMA1 LAMA2 LAMA4 LAMC1 LAMP5 LAMTOR3 LAMTOR4 LARS1 LAS1L LATS1 LCLAT1 LCOR LDHA LDOC1 LEMD2 LGALS3BP LGMN LHFPL2 LIFR LIG1 LIG4 LIMK2 LIMS1 LIMS2 LIN7A LMBR1 LMBRD1 LMNA LMNB1 LMTK2 LOXL1 LPAR1 LPAR3 LPCAT3 LPIN1 LPP LRCH2 LRIG1 LRP11 LRP4 LRP6 LRPPRC LRRC17 LRRC20 LRRC58 LRRC8C LRRN4CL LSM12 LTA4H LTBP1 LTBP3 LUC7L3 LUZP1 LY6K LYPLA1 LYRM7 LZTFL1 MACROH2A2 MAD1L1 MAF MAFB MAFG MAGED1 MAGI1 MAMDC2 MAML2 MAMLD1 MAN1A2 MAN1C1 MAN2C1 MANBA MAOB MAP2 MAP2K3 MAP2K4 MAP3K1 MAP3K3 MAP3K7 MAP4K4 MAPK14 MAPK1IP1L MAPK8 MAPKAP1 MAPRE3 MARCKS MARK3 MARS2 MARVELD2 MAST2 MAT2B MATN2 MBD5 MBNL1 MBNL2 MBOAT2 MBP MBTPS1 MCC MCL1 MCM10 MCM3 MCM4 MDFIC MDGA1 MED14 MED16 MEGF6 MEGF8 MEIS1 MEIS2 MELK MET METTL13 METTL15 METTL16 METTL2B METTL5 MFHAS1 MFN1 MGAT5 MGAT5B MGLL MGST1 MIA3 MIB1 MICAL2 MICAL3 MICALL1 MICB MIEF1 MINK1 MIOS MIS18BP1 MISO1 MKKS MKLN1 MLEC MLLT3 MLPH MLXIP MME MMP16 MN1 MNMIP1 MOB1B MOCOS MOCS2 MON2 MORC4 MORF4L2 MOSPD2 MOSPD3 MPHOSPH6 MPI MPRIP MPZL1 MRE11 MRFAP1L1 MRPL1 MRPL10 MRPS35 MRS2 MRTFB MSH2 MSL1 MSL2 MSRB1 MSRB3 MT2A MTAP MTFR2 MTHFD2 MTMR1 MTMR12 MTMR14 MTMR2 MTMR9 MTOR MTRF1L MTSS2 MTX3 MVP MXD3 MYADM MYBL1 MYBL2 MYH10 MYH11 MYH6 MYH9 MYO18B MYO1E MYO5A MYO9A MYOZ2 MYPN MYSM1 N4BP1 N4BP2L2 NAA35 NAB1 NABP1 NACA NACAD NALF1 NAP1L1 NARF NAV2 NBAS NCAPD3 NCAPG2 NCEH1 NCK2 NCKAP5 NCOA2 NCOA3 NCOA7 NDEL1 NDP NDRG3 NDUFA10 NDUFA9 NDUFAF2 NDUFC1 NDUFS7 NDUFS8 NEBL NECAP1 NEDD4 NEDD4L NEK1 NEK11 NEK6 NEK7 NES NET1 NEURL1B NFE2L1 NFE2L2 NFIA NFIB NFIC NFIL3 NFIX NHERF1 NIBAN1 NIPAL3 NLGN1 NLK NLRX1 NOC4L NOG NOLC1 NOP53 NPC1L1 NPEPPS NR2F6 NR3C1 NR3C2 NR4A3 NRBF2 NRBP1 NREP NRGN NRP1 NRXN3 NSA2 NSD1 NT5C2 NT5C3A NT5E NTF3 NTNG2 NUAK1 NUCB2 NUDT10 NUDT5 NUF2 NUFIP2 NUMA1 NUMB NXPE3 OAS2 OAT OGDH OGFOD1 OLA1 OLFML2A OPTN ORMDL3 OSBPL11 OSBPL1A OSBPL8 OSGIN2 OSR1 OSTC OTUD4 P3H4 P4HA1 PABPC4L PACC1 PAFAH1B2 PAG1 PAIP2 PALLD PALS1 PAMR1 PAN3 PANK2 PANK3 PAPPA PAPPA2 PAPSS2 PAQR5 PARD6G PARP1 PARP10 PARP11 PARP14 PASK PBX1 PC PCDH17 PCDH18 PCDH7 PCDH9 PCDHGC3 PCIF1 PCMTD1 PCSK7 PDCD1LG2 PDCD6 PDE1A PDE1C PDE3B PDE8A PDGFC PDGFRA PDGFRL PDIA5 PDLIM5 PDXDC1 PEAK1 PEAR1 PELI2 PEPD PER3 PERP PFKFB3 PGK1 PGM2L1 PGM3 PGRMC2 PHC3 PHF14 PHF20 PHF8 PHGDH PHIP PHKB PHLPP2 PHTF1 PHYHD1 PI4K2A PI4KB PIEZO2 PIGN PIK3CA PIK3CD PIK3R3 PIN4 PIP4K2A PITPNC1 PKD2 PKM PKP2 PLA2G4A PLCB1 PLCE1 PLCXD3 PLEKHA1 PLEKHA2 PLEKHG3 PLEKHG4 PLEKHH2 PLIN3 PLK2 PLOD2 PLPBP PLPP3 PLPPR4 PLSCR4 PLXDC2 PLXNA1 PLXNA2 PLXNA3 PLXNA4 PMM2 PMS1 PNISR POFUT4 POGLUT2 POGLUT3 POLB POLH POLR1D POLR2A POLR2M POLR3B POLR3E POLR3F POPDC2 POU2F1 PPARG PPFIBP1 PPIL1 PPIL6 PPM1H PPME1 PPP1R10 PPP1R12B PPP1R14C PPP1R15B PPP1R3C PPP1R9A PPP2R1B PPP2R2A PPP3CA PPP3CB PPP3R1 PPP4R3B PPTC7 PRC1 PRCC PRELID2 PRELP PREX1 PRKAB2 PRKACB PRKAG1 PRKAR2A PRKAR2B PRKCE PRKD1 PRKG1 PRKG2 PRLR PRMT2 PRNP PROSER2 PRP4K PRR14L PRR16 PRR5L PRRG1 PRRT3 PRRX1 PRRX2 PRSS12 PSD4 PSEN1 PSMA6 PSMB10 PSMB2 PSMD14 PSME4 PSPH PSTPIP2 PTCHD4 PTGFRN PTGR2 PTK2 PTMA PTMS PTP4A2 PTPDC1 PTPN1 PTPN11 PTPN12 PTPN13 PTPN14 PTPN21 PTPN4 PTPRD PTPRE PTPRJ PTPRK PUM3 PWP1 PXDN PXK PXN PYM1 QKI QNG1 QRICH1 R3HDM1 RAB11FIP1 RAB11FIP3 RAB12 RAB14 RAB22A RAB28 RAB2A RAB33B RAB3GAP1 RAB40B RAB4A RAB5A RAB6A RAB7A RAB9A RABEP1 RABGGTA RACGAP1 RAD23A RAD50 RALBP1 RALGAPA2 RALGAPB RALGDS RALGPS2 RANBP10 RAP1GDS1 RAP2B RAPGEF1 RAPGEF2 RAPGEF4 RARA RARS2 RASA1 RASA2 RASA3 RASAL2 RASGRF2 RASSF3 RASSF8 RAVER2 RBBP8 RBFOX2 RBM19 RBM20 RBM25 RBM26 RBM41 RBM8A RBMS1 RBMS3 RBPJ RCAN1 RCBTB1 RCC1L RCN1 RCOR1 RDH11 RDX REEP3 REEP5 REPS1 REV1 REXO2 RFC3 RFWD3 RFX2 RFX7 RGCC RGL2 RGS10 RGS12 RGS17 RGS20 RGS4 RIF1 RIMKLB RIMS1 RIN2 RINT1 RIOK3 RIPK2 RND3 RNF141 RNF144A RNF145 RNF157 RNF2 RNF24 RNF34 RNF38 RNGTT RO60 ROBO2 ROCK2 RPF2 RPGRIP1L RPL22L1 RPL34 RPL5 RPL6 RPN1 RPRD1A RPS16 RPS19 RPS29 RPS3A RPS6KA2 RPS6KC1 RPS9 RRM1 RRP12 RRP15 RRP7A RSBN1L RSL1D1 RSL24D1 RSPH3 RSPRY1 RSU1 RTF1 RTL8B RTN2 RTN3 RTN4 RTRAF RUFY2 RUFY3 RUNX2 RUSC2 RYK RYR2 S100A10 S100A6 SACK1G SAMD1 SAMD4A SAMD5 SAMD8 SAP30 SAR1B SASH1 SAV1 SBF2 SCAMP1 SCARA5 SCARB2 SCFD1 SCMH1 SCML2 SCN9A SCOC SDAD1 SDC3 SDCCAG8 SDE2 SEC13 SEC23B SEC24A SEC24B SEC24D SEC61A1 SEC63 SECISBP2 SECISBP2L SEL1L SEL1L3 SELENOI SELENOT SEMA3A SEMA3C SEMA3D SEMA3E SEMA6D SENP6 SEPHS2 SERBP1 SERINC2 SERINC3 SERINC5 SERPINB1 SERPINB8 SERPINE1 SERPING1 SERPINI1 SESN1 SESN2 SESTD1 SETBP1 SETD1B SETD7 SF3B1 SFRP1 SFXN1 SGCD SGCG SGMS2 SGO2 SGPL1 SGPP1 SH3BGRL2 SH3BP4 SH3GL1 SH3PXD2A SH3RF3 SH3TC2 SH3YL1 SHC3 SHLD2 SHTN1 SIAH2 SIL1 SIPA1L1 SIRPA SKA1 SKA2 SKIL SKP2 SLAIN2 SLC16A4 SLC17A5 SLC19A1 SLC1A1 SLC1A3 SLC23A2 SLC25A36 SLC2A1 SLC2A10 SLC2A13 SLC2A14 SLC30A5 SLC30A7 SLC31A1 SLC35A2 SLC35D1 SLC35D2 SLC35F2 SLC35F5 SLC35H1 SLC38A1 SLC38A10 SLC38A4 SLC39A13 SLC39A14 SLC40A1 SLC41A2 SLC43A3 SLC44A1 SLC45A4 SLC4A4 SLC6A15 SLC71A2 SLC7A11 SLC8A1 SLC8B1 SLC9A1 SLC9A7 SLC9A9 SLCO2A1 SLCO3A1 SLFN11 SLFN12 SLFN5 SLIT2 SLIT3 SLITRK6 SLMAP SMAD3 SMAD6 SMAD9 SMAGP SMAP1 SMARCC1 SMARCC2 SMCO4 SMIM13 SMS SMTN SMURF2 SNAI2 SNAP23 SNCA SNED1 SNF8 SNRPB SNX11 SNX19 SNX24 SNX27 SNX7 SNX9 SOD3 SORBS2 SORL1 SOS1 SPARC SPATA17 SPATA2 SPATS2 SPATS2L SPC25 SPCS3 SPECC1 SPEG SPHKAP SPIRE1 SPOCD1 SPPL3 SPRED1 SPRED2 SPRYD3 SPSB1 SRP72 SRPK1 SRPK2 SRPX SRPX2 SRRM3 SRSF1 SRSF3 SSBP2 SSBP3 SSR3 ST3GAL1 ST6GALNAC3 ST7 ST8SIA4 STAM2 STARD10 STARD3NL STARD9 STAU1 STAU2 STC2 STEAP1B STIM2 STK11 STK17A STK17B STK32B STK38L STK39 STK4 STK40 STOM STRN3 STT3B STX12 STX18 STX3 STX7 STXBP1 STXBP5 STYX SUCO SULF1 SUPT3H SUSD6 SUV39H2 SVIP SWAP70 SYNC SYNE2 SYNE3 SYNJ1 SYNM SYNPO SYNPO2 SYNRG SYT1 SYT11 TAB2 TAB3 TACC2 TAF1 TAF15 TAF2 TAF3 TAGLN2 TARS1 TARS3 TASOR2 TATDN1 TBC1D15 TBC1D22A TBC1D23 TBC1D8B TBC1D9B TBCC TBCD TBCE TBL1X TBL1XR1 TBL3 TBX3 TCEA1 TCEA3 TCF12 TCF3 TCP11L2 TDP1 TDRD3 TEAD1 TEAD4 TECR TECRL TEF TENM3 TET3 TEX2 TEX29 TFPI TGFBR1 TGFBR2 TGM2 THBS1 THBS2 THEMIS2 THOC2 THRB THY1 TICRR TIMELESS TIMP2 TIPE1 TJP1 TJP2 TLE3 TLK1 TLN2 TLR6 TM9SF3 TMA16 TMCO1 TMCO4 TMED10 TMED5 TMEM106B TMEM123 TMEM131L TMEM135 TMEM14C TMEM164 TMEM167A TMEM230 TMEM237 TMEM245 TMEM268 TMEM43 TMEM45A TMEM65 TMEM87B TMEM94 TMF1 TMOD1 TMPO TMSB4X TMTC2 TMTC3 TMX3 TNC TNFRSF10B TNFRSF10D TNFRSF11B TNFRSF19 TNFRSF1B TNFRSF21 TNIK TNIP1 TNKS TNPO1 TNPO2 TNPO3 TNRC6A TNRC6C TOMM20 TOMM40 TOMM70 TOP1 TOP2A TOR1AIP1 TOR1AIP2 TOR1B TOX TP53BP1 TPBG TPCN1 TPM3 TPP2 TPST1 TPST2 TPX2 TRA2A TRAM2 TRAPPC2 TRAPPC3 TRERF1 TREX1 TRHDE TRIM28 TRIM37 TRIM47 TRIM55 TRIO TRIP11 TRNT1 TRPA1 TRPC3 TRPC4AP TRPC5 TRPM7 TRPS1 TSC22D1 TSC22D3 TSEN15 TSLIG3A TSLIG3B TSLP TSPAN11 TSPAN2 TSPAN3 TSPAN5 TSPAN9 TTBK2 TTC12 TTC17 TTC21B TTC28 TTC3 TTC39B TTC39C TTC7A TTC8 TTL TTLL12 TTLL7 TTPAL TTYH3 TUB TUBA1A TUBGCP3 TULP3 TULP4 TUSC3 TWIST2 TXNL1 TXNRD1 TXNRD2 UBA52 UBA6 UBASH3B UBB UBE2C UBE2E1 UBE2I UBE2O UBE2R2 UBE2V2 UBE3A UBE3B UBE4A UBL7 UBP1 UBR7 UBTD2 UBXN4 UCN2 UFM1 UHRF1 UHRF2 UIMC1 UNC45B UNC5B UNKL UPF3A UQCRC2 URB1 USP1 USP12 USP15 USP25 USP31 USP34 USP40 USP44 USP46 USP47 USP53 VAC14 VAMP4 VAMP5 VANGL1 VASH2 VCAM1 VCF1 VCL VCPIP1 VEGFC VEPH1 VIPAS39 VKORC1L1 VMP1 VPS13A VPS13D VPS36 VPS37B VPS39 VPS52 VPS54 VRK1 VSNL1 VSTM4 VTA1 VWA1 WASF2 WASHC2C WDCP WDR1 WDR36 WDR54 WDR73 WDR91 WLS WNK2 WRNIP1 WTAP WWC1 WWC2 WWC3 WWTR1 XBP1 XIAP XIRP1 XPNPEP1 XPNPEP3 XPO1 XPOT XRCC6 XXYLT1 XYLT1 XYLT2 YAF2 YBX3 YES1 YIPF5 YWHAB YWHAZ ZBED4 ZBTB18 ZBTB43 ZBTB6 ZBTB7A ZBTB9 ZC3H15 ZC3H3 ZC3H4 ZC4H2 ZCCHC17 ZCCHC2 ZCCHC3 ZCCHC4 ZCCHC7 ZDHHC17 ZDHHC18 ZDHHC21 ZDHHC9 ZEB1 ZEB2 ZFAND3 ZFAND6 ZFP14 ZFPM2 ZFYVE16 ZFYVE28 ZKSCAN5 ZMPSTE24 ZMYM2 ZMYND11 ZNF133 ZNF185 ZNF197 ZNF229 ZNF266 ZNF280D ZNF32 ZNF385D ZNF444 ZNF451 ZNF496 ZNF512 ZNF512B ZNF521 ZNF605 ZNF639 ZNF770 ZNF786 ZNF804A ZNF827 ZNFX1 ZNHIT6 ZNRF2 ZRANB2 ZSCAN2 ZSWIM6 ZWINT ZZEF1 ZZZ3

Column: PUL2-15-e70058-s010.xlsx-Pericyte_TBX4ChIP_RNAseq_All_21-Symbol
Genes (2090): ABCA6 ABCA8 ABCC9 ABCD2 ABCG2 ABHD17C ABHD4 ABHD5 ABI2 ABT1 ACADM ACADSB ACAP2 ACAT1 ACER3 ACO1 ACOX2 ACSL3 ACSL4 ACSL5 ACSM3 ACSS2 ACTA2 ACTR3 ACTR3B ADAM23 ADAMTS15 ADAMTS18 ADAMTS2 ADAMTS6 ADAMTS9 ADAMTSL1 ADAMTSL3 ADCY8 ADD3 ADIPOR2 ADRA1B ADSS2 ADTRP AEBP2 AFAP1 AFAP1L1 AFF4 AGA AGAP9 AGFG1 AGGF1 AHDC1 AIFM2 AJUBA AK4 AK5 AKAP19 AKAP6 AKNA AKR1A1 AKR1C1 ALCAM ALDH1A1 ALDH1A3 ALDH1L2 ALDH3A2 ALDH7A1 ALDH9A1 ALG6 AMFR AMMECR1 AMN1 AMOTL1 AMPD3 ANGPT1 ANK1 ANK2 ANK3 ANKDD1B ANKH ANKRD11 ANKRD13B ANKRD13C ANKRD28 ANKRD29 ANKRD31 ANKRD33B ANKRD42 ANKRD46 ANO4 ANXA2 ANXA3 ANXA4 AP1AR AP1B1 AP1S2 AP1S3 AP3B1 AP3M1 APBA2 APBB2 APC APH1B APIP APLP2 APOBEC3G APOL3 APOL6 APPBP2 APPL1 AQP9 AR AREG ARFGEF1 ARHGAP12 ARHGAP18 ARHGAP20 ARHGAP21 ARHGAP22 ARHGAP29 ARHGAP5 ARHGDIB ARHGEF17 ARHGEF26 ARHGEF3 ARHGEF6 ARHGEF7 ARID3B ARL1 ARL15 ARL4A ARL4C ARL6IP6 ARL8B ARMCX3 ARPC2 ARRDC2 ARRDC3 ARSI ARSJ ART3 ASAP2 ASB1 ASB14 ASB7 ASB9 ASCC3 ASPA ASTN2 ATF7IP ATG7 ATL1 ATOSA ATP10D ATP2A2 ATP2B4 ATP6V0D1 ATP6V1C1 ATP6V1H ATP7A ATP8B4 ATP9A AXIN2 AZIN1 B3GALNT1 B3GNT5 BAALC BACH2 BAG4 BANK1 BARD1 BBS2 BBS9 BCAS3 BCCIP BCHE BCL9 BCO2 BEND6 BEND7 BEST1 BEST3 BFSP1 BHLHE41 BICD1 BICD2 BLNK BLOC1S4 BLOC1S6 BLVRA BLVRB BMI1 BMP2 BMPR1A BNC1 BNC2 BNIP3L BOC BPGM BRD10 BRWD3 BSDC1 BST1 BTBD10 BTN2A1 BTN2A2 BTRC BUD13 C10orf88 C10orf90 C11orf24 C11orf87 C12orf75 C14orf132 C17orf75 C1QL1 C1QTNF3 C1QTNF7 C1R C1orf21 C1orf53 C1orf56 C21orf91 C3orf52 C5orf63 C6orf141 C7 C7orf25 C9orf72 CA5B CA9 CAB39L CABLES1 CABYR CACHD1 CACNA2D1 CACNB2 CADPS2 CALCR CALCRL CALD1 CAMK1 CAMK2D CAMK4 CAND1 CAPN12 CAPN5 CAPZA2 CARD8 CASD1 CASP4 CASS4 CAT CAV1 CAV2 CBFB CBLB CBR4 CC2D2A CCBE1 CCDC149 CCDC15 CCDC152 CCDC181 CCDC186 CCDC28A CCDC30 CCDC50 CCDC68 CCDC71L CCDC8 CCDC80 CCDC88A CCDC92 CCN2 CCN4 CCNA2 CCNG1 CCNG2 CD109 CD163L1 CD274 CD4 CD46 CD47 CD55 CD99L2 CDC16 CDC25A CDC27 CDC42BPA CDC42EP3 CDC42SE2 CDC45 CDC50A CDC6 CDC7 CDCP1 CDH10 CDH11 CDH2 CDH20 CDHR3 CDK1 CDK15 CDK19 CDKN2A CDKN2B CDO1 CDR2 CDV3 CELF2 CELSR1 CENPP CEP112 CEP135 CEP152 CEP250 CEP41 CEP44 CEP70 CEP85 CEP89 CEP95 CERKL CERS5 CERS6 CES1 CES3 CFAP251 CFAP263 CFAP46 CFAP69 CFH CGREF1 CHAC2 CHD6 CHEK1 CHGB CHI3L1 CHL1 CHM CHN1 CHRDL1 CHST11 CHST14 CHST2 CHST3 CHSY1 CHSY3 CHTF8 CILK1 CITED2 CLDN1 CLDN12 CLDND1 CLGN CLIC3 CLIC4 CLINT1 CLK4 CLMB CLSTN1 CLU CLVS1 CLYBL CMBL CMKLR1 CMKLR2 CMTM7 CMTM8 CNIH3 CNKSR3 CNN3 CNR1 CNST CNTN3 CNTNAP3 COA1 COA6 COASY COBLL1 COG2 COG3 COG6 COIL COL11A1 COL15A1 COL18A1 COL19A1 COL1A2 COL22A1 COL28A1 COL3A1 COL4A6 COL5A2 COLGALT2 COMMD6 COPA COPS8 COQ5 CORIN CORO1C CORO2A COX5B COX6C CPA3 CPAMD8 CPAP CPE CPED1 CPM CPNE3 CPNE4 CPQ CPT2 CRACDL CREG1 CREM CRIM1 CRLF3 CRLS1 CRTC3 CSF1 CSGALNACT1 CSGALNACT2 CSPG4 CSRNP3 CSTF2 CTDSPL CTDSPL2 CTHRC1 CTIF CTNNBIP1 CTSC CTSO CTSS CTTNBP2NL CUEDC1 CUL3 CUL4B CUL7 CXCL2 CXCL3 CXCL5 CYFIP2 CYP19A1 CYP24A1 CYP2U1 CYP3A5 CYRIA CYS1 CYSLTR1 CYTH3 DAAM2 DACH2 DACT1 DAP DAPK1 DAPK2 DAW1 DAZL DCAF7 DCHS2 DCLK1 DCP1A DCP2 DDAH1 DDB2 DDHD1 DDIT4L DDO DDR2 DDX11 DDX19A DDX60L DENND11 DENND2D DENND5B DENND6A DEPTOR DESI2 DET1 DGKE DGKI DHCR24 DHTKD1 DHX32 DHX36 DHX9 DIAPH2 DIAPH3 DIMT1 DIP2B DIP2C DIRAS3 DIS3L2 DISC1 DIXDC1 DKK3 DLG3 DLG5 DMD DMRTA1 DNAAF9 DNAH5 DNAI3 DNAI7 DNAJA3 DNAJB12 DNAJB4 DNAJC11 DNAJC15 DNAJC6 DNMBP DNTTIP2 DOCK2 DOCK9 DPF3 DPP4 DPP8 DPT DPY19L4 DPYSL3 DRAM1 DRP2 DSEL DTWD1 DUS2 DUS4L DUSP11 DUSP16 DUSP4 DUSP5 DUSP6 DYNC1I1 DYNC1I2 DYNC2LI1 DYRK2 DZIP1 DZIP3 E2F7 ECE1 ECHDC1 EDA2R EDIL3 EDNRA EDNRB EEF1A1 EEIG2 EEPD1 EFEMP1 EFEMP2 EFNB1 EGF EGFR EHD1 EHD3 EHF EIF2B2 EIF3E EIF3F EIF3J EIF4E2 ELK3 ELL ELL2 ELOVL7 EMB EML4 EML5 ENDOD1 ENG ENOX2 ENSA ENTPD7 EOGT EPAS1 EPB41L2 EPDR1 EPGN EPHA3 EPHA4 EPHB6 EPHX1 EPS15 EPS8 EPSTI1 ERCC4 EREG ERG ERICH5 ERMP1 ERP27 ESM1 ESPL1 ESR2 ESYT2 EVA1C EVC EXOC7 EXTL2 EYA4 EYS F2R F2RL1 F5 FAIM FAM107B FAM114A1 FAM124A FAM135A FAM13A FAM13C FAM168A FAM171A1 FAM171B FAM227A FAM227B FAM228B FAM89A FAM91A1 FAN1 FANCC FANCF FARP1 FARS2 FASTKD4 FAT3 FAT4 FBN2 FBXL2 FBXL3 FBXO33 FBXO34 FBXO36 FBXO41 FBXO42 FBXW8 FDFT1 FER1L6 FERMT2 FEZ1 FGD4 FGF1 FGF12 FGF14 FHDC1 FHIP2A FHL1 FHL2 FHOD3 FIBCD1 FIBIN FIGN FKBP15 FKBP5 FKBP9 FLI1 FLRT2 FLVCR2 FMNL3 FMO2 FN1 FNBP1L FNDC3A FOCAD FOS FOXN3 FOXO1 FOXP2 FPR2 FRMD4A FRMD4B FRMD5 FRS2 FRY FRYL FSCN3 FST FSTL1 FYRD1 G3BP2 GAB1 GAB2 GABPB1 GADD45A GALM GALNT1 GALNT10 GALNT11 GALNT15 GALNT18 GALNT2 GALNT5 GALNT7 GANC GAP43 GARRE1 GAS1 GAS2L3 GASK1B GATB GBA1 GBE1 GBP1 GBP2 GCLC GCNT1 GCOM1 GDA GDF6 GFPT1 GFRA1 GGCT GHR GIN1 GINS3 GIPC2 GK GLCCI1 GLI2 GLIS3 GLRB GLRX3 GLS GLT8D2 GLUD1 GLUL GLYCTK GMNN GMPR GMPS GNAI2 GNG12 GNG2 GNPNAT1 GNPTAB GOLGA1 GOLIM4 GOLM2 GOLPH3 GOT2 GPAM GPATCH4 GPBP1L1 GPC4 GPC6 GPCPD1 GPD1L GPLD1 GPM6B GPR155 GPR156 GPR161 GPR37 GPRC5D GPRIN3 GPX3 GRB14 GREB1L GREM2 GRHL3 GRIA1 GSAP GSN GSTA4 GSTO1 GSTO2 GTF2A2 GTF2E1 GXYLT1 GYG1 H2AZ2 HABP4 HAPSTR1 HCAR1 HCCS HCFC2 HDAC9 HEATR5A HEG1 HELQ HEPH HEPHL1 HERC2 HERC3 HERC5 HEXA HHIP HHIPL2 HIF1A HINT1 HIPK1 HIVEP1 HK1 HLTF HMCN1 HMG20A HMSD HNRNPUL1 HOPX HP1BP3 HPCAL1 HPRT1 HS3ST3B1 HS6ST1 HS6ST2 HSD17B11 HSD17B12 HSDL1 HSPA12A HSPBP1 HTATIP2 HYCC2 ICA1L ICAM1 IDH1 IDS IFI27 IFI44L IFIH1 IFIT1 IFIT3 IFIT5 IFITM3 IFNAR1 IFNGR1 IFT122 IFT70A IFT74 IFT81 IFT88 IGF2R IGFBP2 IGFN1 IGSF3 IKZF2 IKZF4 IL12A IL13RA2 IL15 IL16 IL18 IL18R1 IL1A IL1R2 IL1RAP IL1RAPL1 IL21R IL31RA IL6 IL6R IL7 IMPA1 INHBA INPP4B INPP5A INPP5F INSC INTS6 IPPK IQCH IRAG1 IREB2 ITFG1 ITGA10 ITGA11 ITGA4 ITGA6 ITGA7 ITGAV ITGB4 ITGBL1 ITM2B ITPKB ITPR1 ITPR3 ITSN1 IVNS1ABP IWS1 JADE1 JADE3 JAK1 JAK2 JAKMIP2 JAM2 JARID2 JOSD1 JPH2 KALRN KANSL1L KANSL3 KAT2B KATNB1 KAZN KBTBD11 KBTBD7 KBTBD8 KCNB1 KCNE3 KCNH7 KCNIP3 KCNJ15 KCNJ8 KCNK1 KCNK13 KCNK2 KCNMA1 KCNN3 KCNRG KCNS3 KCNT2 KCTD1 KCTD12 KDM4C KDM5B KDM5C KHDRBS3 KIAA1328 KIAA1549L KIAA1671 KIDINS220 KIF13B KIF26B KIF3B KIF5A KIF5C KIFC3 KIRREL3 KIT KITLG KLF12 KLF8 KLHDC4 KLHL13 KLHL2 KLHL3 KLHL4 KLHL7 KLHL8 KLHL9 KMO KPNA3 KPNA5 KRT23 KRT81 KRTAP2-3 KSR1 KYNU LAMA1 LAMA2 LAMA4 LAMB1 LAMC1 LAMC2 LAMP3 LAMTOR1 LASP1 LAYN LBR LCA5L LCE2A LCP1 LDB2 LDLRAD3 LEF1 LEKR1 LEPR LETMD1 LGALS3 LHFPL2 LIFR LILRB3 LIMCH1 LIMD1 LIPA LIPG LMCD1 LMLN LMNTD1 LMO3 LMO7 LMOD1 LONRF3 LOX LPAR1 LPXN LRATD2 LRCH1 LRFN5 LRP12 LRRC1 LRRC15 LRRC28 LRRC40 LRRC58 LRRC59 LRRC8B LRRFIP2 LRRIQ1 LRRK2 LRRN2 LSAMP LSM6 LTBP1 LURAP1L LUZP2 LYN LYNX1 LYPD6 LYPLA1 LYPLAL1 LYSMD3 MACROH2A1 MAFB MAGED1 MAGED2 MAGI3 MALT1 MAMDC2 MAMLD1 MAN1A1 MAN1A2 MAN1C1 MAOB MAP1B MAP2 MAP3K1 MAP3K14 MAP3K5 MAP3K7CL MAP3K8 MAP4 MAP4K5 MAP6 MAP7 MAPK11 MAPK14 MAPK6 MAPKAP1 MARCKS MARK2 MARS2 MASP1 MAST2 MATN2 MATN3 MBD1 MBD5 MBIP MBNL2 MBOAT2 MBTPS1 MCF2L2 MCUR1 MDFIC MDN1 ME3 MECOM MED14 MED18 MEF2A MEF2C MEGF8 MEGF9 MEI1 MELK MEMO1 METTL4 MEX3B MFSD2A MFSD6 MGAT5 MGST2 MGST3 MICA MICU1 MICU3 MITF MLLT1 MLLT3 MMAA MMD MME MOB1B MOCOS MOCS1 MON1B MON2 MORC4 MORN1 MORN4 MOSPD2 MOV10 MOXD1 MPP1 MPP4 MR1 MRAP2 MREG MRGPRX3 MRPL16 MRPL30 MRPL33 MSI2 MSRA MSRB3 MTA3 MTAP MTCL1 MTFR1 MTG2 MTHFD2L MTO1 MTURN MTUS1 MXD1 MXI1 MXRA5 MXRA7 MYBL1 MYEOV MYH11 MYH15 MYLK MYO10 MYO16 MYO1D MYO1E MYO5A MYO6 MYOF NAA30 NAALAD2 NABP1 NACAD NADSYN1 NALCN NAMPT NANOS1 NARS1 NAV3 NBEAL1 NBN NCOA3 NCOA7 NDE1 NDFIP2 NDNF NDRG1 NDRG3 NDUFAF4 NEBL NECAB1 NECAP2 NEDD4 NEDD4L NEDD9 NEFM NEGR1 NEK6 NETO1 NETO2 NEURL1B NEXN NFASC NFE2L3 NFIB NFIL3 NFKBIZ NFYC NHS NHSL2 NID1 NID2 NIPAL2 NKAPL NLGN1 NLGN2 NLN NLRP1 NMU NNMT NNT NOS1AP NOSTRIN NOTCH2 NPAS2 NPC2 NPIPB3 NPIPB5 NPL NPNT NPR3 NPTXR NR0B1 NR3C1 NR4A2 NREP NRG1 NRG3 NRP2 NRSN2 NRXN3 NT5C2 NT5DC3 NT5E NTAN1 NTN1 NTNG1 NUCB2 NUCKS1 NUDT17 NUDT5 NUP93 NXPE3 NXT1 OAF OCIAD1 OGG1 OLFML2B OLFML3 OPN3 ORC4 ORC5 OSBPL11 OSBPL1A OSBPL3 OSBPL5 OSBPL6 OTUB2 OTUD3 OTUD7B OXCT1 OXR1 OXSR1 OXTR P4HA1 PABIR2 PABPC1 PACC1 PACS1 PACSIN3 PAFAH2 PAG1 PAK3 PALLD PALM2AKAP2 PAMR1 PAN2 PANX1 PAPSS1 PAPSS2 PAQR8 PARD3B PARM1 PARP14 PARP8 PARP9 PARVA PAX8 PAXBP1 PAXIP1 PBX1 PC PCBP3 PCDH18 PCDH7 PCDH9 PCDHGA12 PCDHGA7 PCDHGB7 PCMTD1 PCOLCE2 PCSK9 PCTP PCYOX1L PDCD1LG2 PDCD4 PDCD6 PDE1A PDE1C PDE3A PDE3B PDE4B PDE5A PDE7B PDE8B PDGFC PDHX PDK4 PDLIM1 PDLIM4 PDLIM5 PDSS1 PDZD8 PDZK1IP1 PDZRN3 PEG10 PERP PEX5 PEX5L PEX6 PEX7 PF4V1 PFDN4 PFKFB3 PFKFB4 PGAP1 PGM2L1 PGM5 PGR PGRMC2 PHACTR2 PHEX PHF11 PHF20 PHF21A PHGDH PHKG2 PHLDA1 PHLDB2 PHYHIPL PI4K2B PIAS1 PID1 PIGF PIGM PIGZ PIK3R1 PIK3R3 PIK3R5 PINLYP PIP4K2A PKD2 PKIA PKP2 PLA2G4A PLAA PLAAT4 PLAGL1 PLCB1 PLCB4 PLCE1 PLCL2 PLCXD3 PLD1 PLD5 PLEKHA6 PLEKHG1 PLEKHG3 PLEKHH2 PLEKHH3 PLEKHO2 PLK4 PLS1 PLS3 PLSCR1 PLSCR4 PLXNA2 PLXNC1 PMFBP1 PNO1 PNP PNPLA8 PNRC1 POC5 PODNL1 PODXL POFUT3 POGLUT3 POLM POLR1F POMZP3 PON2 POP1 POR PPARD PPARG PPIL1 PPIL4 PPP1R12A PPP1R13B PPP1R15A PPP1R21 PPP1R3B PPP2R2B PPP2R2C PPP4R4 PPTC7 PRCC PRDM11 PRDM12 PRDM2 PRELID2 PREX1 PRICKLE1 PRKAB1 PRKAG1 PRKAG2 PRKAR1A PRKCA PRKCH PRKD1 PRKX PRMT2 PRMT5 PRMT6 PRNP PROS1 PRPF19 PRPS1 PRR16 PRRC1 PRSS23 PRUNE2 PSAT1 PSIP1 PSKH1 PSMA5 PSMD12 PSMD4 PTCHD4 PTEN PTGER2 PTGER4 PTGFR PTGS2 PTK2 PTN PTP4A2 PTPN12 PTPN13 PTPN3 PTPN4 PTPN9 PTPRG PTPRJ PTPRM PTPRO PTPRU PTTG1IP PXK PXN PXYLP1 PYGB PYGL PYROXD1 PYROXD2 QPCT RAB18 RAB2A RAB31 RAB3GAP1 RAB6A RAB8B RAB9A RABGAP1 RABGAP1L RAD21L1 RAD50 RAD51D RADX RAE1 RAF1 RAI2 RAP1B RAP1GAP2 RAP2B RAPGEF3 RAPH1 RARB RARRES1 RASA1 RASGRF2 RASIP1 RASSF8 RAVER2 RBM19 RBM24 RBMS1 RBMS3 RBPMS RCAN2 RCAN3 RCBTB2 RCN1 RECK RELN RERG REV3L REXO2 RFTN2 RFX7 RGCC RGL1 RGS10 RGS17 RGS3 RGS4 RHOBTB1 RHOBTB3 RIC3 RIMS1 RIMS2 RIN3 RIOK1 RLF RND3 RNF10 RNF11 RNF115 RNF141 RNF144B RNF150 RNF182 RNF19A RNF2 RNF24 RNF6 RNFT2 RNGTT ROBO2 ROBO4 ROCK2 ROR1 RORB RP1 RPA2 RPE RPIA RPL30 RPRD1B RPS27L RPS6KA2 RPS6KA6 RRAGC RRAS2 RREB1 RSPO2 RSRC1 RTKN2 RYR3 S100A10 S100A9 SAA1 SAFB SAMD12 SAMD8 SAMSN1 SAR1A SARNP SAT1 SCAMP1 SCAPER SCARB1 SCARB2 SCD SCD5 SCFD2 SCG2 SCG3 SCIN SCLT1 SCML2 SCN2A SCN3A SCN8A SCN9A SCP2 SCPEP1 SDC2 SDCBP SDCCAG8 SDK1 SDR42E1 SEC16B SEC22A SEC22C SEC23A SEC23B SEC24B SEC24D SEC31A SEC61A1 SECISBP2 SECISBP2L SEMA3C SEMA3D SEMA3E SEMA3F SEMA4C SEMA4F SENP7 SENP8 SEPHS2 SEPSECS SERAC1 SERINC1 SERINC2 SERPINB1 SERPINB11 SERPINB2 SERPINB8 SERPINE2 SERTAD4 SESN1 SESTD1 SETBP1 SETD1A SETD1B SETD2 SF3A3 SF3B1 SFR1 SFRP1 SGCB SGCD SGIP1 SGPP2 SGTB SH3BGRL SH3GLB1 SH3PXD2A SH3RF2 SHB SHC3 SHC4 SHOC2 SHOX2 SHROOM2 SHROOM3 SIAH2 SIKE1 SIPA1L1 SIRT5 SIX2 SIX4 SKAP2 SKIDA1 SLC10A7 SLC11A2 SLC13A3 SLC14A1 SLC16A12 SLC16A4 SLC16A9 SLC18A2 SLC18B1 SLC1A1 SLC1A3 SLC1A4 SLC20A1 SLC22A4 SLC23A2 SLC25A13 SLC25A23 SLC25A30 SLC25A32 SLC25A36 SLC25A37 SLC25A43 SLC25A44 SLC26A2 SLC2A12 SLC2A3 SLC30A4 SLC30A7 SLC34A2 SLC35B4 SLC35D2 SLC35F3 SLC35G2 SLC37A2 SLC38A1 SLC38A12 SLC38A2 SLC38A4 SLC38A9 SLC39A10 SLC39A11 SLC39A8 SLC40A1 SLC41A2 SLC43A2 SLC43A3 SLC44A1 SLC45A3 SLC4A1AP SLC4A3 SLC4A5 SLC4A7 SLC7A1 SLC7A14 SLC8A1 SLC9A9 SLC9D1 SLCO2A1 SLCO3A1 SLFN11 SLIT2 SLIT3 SLITRK2 SMAD2 SMAD3 SMAD6 SMAD9 SMAP2 SMARCA1 SMARCA2 SMARCA5 SMC5 SMIM10 SMIM14 SMOC1 SNAP23 SNAP25 SNCA SNCAIP SNIP1 SNN SNPH SNRPC SNRPD3 SNRPG SNX2 SNX21 SNX7 SOCS7 SOD2 SOD3 SORCS2 SORT1 SOS2 SOX5 SP140L SP3 SPAG1 SPATA17 SPATA18 SPATA4 SPATA7 SPATS2L SPCS3 SPEG SPHKAP SPICE1 SPOCD1 SPOCK1 SPOCK3 SPON2 SPOP SPRY1 SPRY2 SPTBN4 SRCAP SRD5A3 SRFBP1 SRGN SRI SRP9 SRPK2 SRXN1 SSBP2 SSPN SSTR1 SSX2IP ST13 ST3GAL1 ST3GAL5 ST6GALNAC6 ST8SIA1 ST8SIA5 STAC STAG2 STARD4 STARD8 STAU2 STBD1 STC1 STEAP1 STEAP1B STEAP2 STK17A STK3 STK39 STK40 STMN2 STOML2 STON1-GTF2A1L STRIP2 STX11 STX3 STXBP3 STXBP5 STXBP6 STYX SUGCT SULF1 SULF2 SUSD1 SUSD5 SWAP70 SYBU SYN1 SYN2 SYNM SYNPO2 SYNPO2L SYNRG SYT1 SYT14 SYT9 SYTL2 TAC1 TACC2 TAF10 TAF2 TAGLN3 TANC1 TAPT1 TBC1D12 TBC1D2B TBC1D4 TBC1D8 TBC1D8B TBC1D9 TBPL1 TBX18 TC2N TCAIM TCEAL1 TCEAL3 TCF12 TCF4 TCF7L1 TDG TDRD3 TDRD7 TDRP TEFM TENM3 TENM4 TERF2 TET1 TFPI TFPI2 TFRC TGFBR3 TGIF1 THAP11 THBS2 THSD1 TIA1 TIMP2 TINF2 TIPE3 TJP2 TLCD4 TLE4 TLN2 TLR3 TM7SF3 TMCC1 TMCC3 TMCO4 TMED3 TMEFF2 TMEM116 TMEM117 TMEM123 TMEM132B TMEM14A TMEM156 TMEM164 TMEM167B TMEM170A TMEM170B TMEM178B TMEM181 TMEM200A TMEM237 TMEM245 TMEM26 TMEM37 TMEM38B TMEM39A TMEM47 TMEM65 TMEM67 TMEM87A TMOD3 TMT1A TMTC2 TMX4 TNC TNFAIP6 TNFAIP8 TNFRSF6B TNFSF13B TNFSF15 TNFSF18 TNIK TNIP1 TNIP3 TNPO1 TNRC18 TNS3 TOM1L2 TOP2B TOP6BL TOX2 TP53BP2 TP53INP1 TPBG TPD52L1 TPGS2 TPK1 TPP2 TPRG1 TRAF1 TRAF3 TRAF3IP2 TRAK1 TRAK2 TRANK1 TRAPPC9 TREH TRIB1 TRIB2 TRIM14 TRIM16 TRIM27 TRIM34 TRIM36 TRIM4 TRIM45 TRIM5 TRIM55 TRIQK TRMT11 TRMT6 TRPA1 TRPC4 TRPM4 TRPV4 TSC22D3 TSEN15 TSLP TSPAN14 TSPAN19 TSPAN2 TSPAN5 TSPYL4 TSTD2 TTC1 TTC13 TTC32 TTC39B TTC4 TTLL11 TUBA1A TUBA1B TWSG1 TXLNG TXNDC15 TXNDC9 TXNRD1 U2AF1 U2AF2 UACA UBA6 UBAP1 UBE2E3 UBE2G2 UBE2Q1 UBE2Q2 UBL3 UBP1 UBR4 UFL1 UFM1 ULK2 UPP1 URGCP-MRPS24 USP18 USP33 USP36 USP40 USP46 USP48 UTP23 UTP3 UTRN VAMP4 VANGL1 VCAM1 VCAN VEZF1 VHL VNN1 VOPP1 VPS13B VPS26A VPS33A VPS36 VPS37B VPS4B VWDE WDFY1 WDFY2 WDR27 WDR37 WDR44 WDR53 WDR62 WDR73 WEE1 WIPF1 WLS WNT16 WNT2B WSB2 WSCD1 WTAP WWC1 WWC3 WWP1 XPNPEP1 XPO5 XPOT XPR1 XYLT1 YEATS2 YPEL2 YWHAG ZBTB10 ZBTB16 ZBTB18 ZBTB37 ZBTB43 ZC2HC1A ZC2HC1C ZC3H14 ZC3H8 ZCCHC17 ZCCHC2 ZCCHC24 ZCCHC8 ZDHHC2 ZDHHC21 ZEB1 ZEB2 ZFAND5 ZFAND6 ZFPM2 ZKSCAN3 ZNF12 ZNF165 ZNF219 ZNF23 ZNF267 ZNF280D ZNF281 ZNF365 ZNF385B ZNF385D ZNF397 ZNF423 ZNF432 ZNF438 ZNF485 ZNF506 ZNF532 ZNF608 ZNF618 ZNF662 ZNF697 ZNF703 ZNF710 ZNF711 ZNF717 ZNF721 ZNF76 ZNF761 ZNF813 ZNF841 ZNF862 ZNF875 ZP1 ZSCAN25 ZSCAN31 ZSWIM5
